Paper: PMC8945020
Source: Rummagene, which extracts columns of genes from supplementary tables. Genes are given as human symbols even where the study used another organism, and not in the table's order.

Column: biology-11-00412.nxml--BCL-2_Family
Caption: most tissues but differ significantly in their tissue-specific distribution, subcellular localization, and functional properties (**Table 3**)  Classification, functions, and interactions of hexokinasesBCL-xLBIDBIMBAXBAKVDACPKCεAKTPEA15TIGARBAD
Genes (5): BAD, BAK1, BAX, BCL2L11, BID

Column: biology-11-00412.nxml--Gene
Genes (8): BAD, BAK1, BAX, BCL2, BCL2L1, BCL2L11, BID, MCL1

Column: biology-11-00412.nxml--Suggested
Genes (8): AKT1, BAD, BAK1, BAX, BCL2L11, BID, PEA15, TIGAR
